Paper: PMC11033372
Source: Rummagene, which extracts columns of genes from supplementary tables. Genes are given as human symbols even where the study used another organism, and not in the table's order.

Column: DataSheet_1.docx-3-Symbol; DataSheet_1.docx-3-Gene_Symbol
Genes (19): CCL11, CCL13, CCL15, CCL17, CCL2, CCL21, CCL27, CXCL1, CXCL5, CXCL9, IL10, IL2, IL33, IL4, IL5, IL6, IL9, LEP, VEGFA

Column: DataSheet_1.docx-4-Upstream_Regulator
Genes (59): ADRB2, BCL6, BTK, CCL11, CCL4, CCN1, CD2, CEBPB, CHUK, CTNNB1, CYBB, CYP19A1, E2F1, EPO, ERN1, ESR1, FCER1G, FCGR2A, FOS, FOXO1, GATA2, GATA3, GLI1, HBB, IFIH1, IFNA2, IFNGR1, IKZF1, IL11, IL18, IL2, IL9, IRF8, KITLG, KLF13, KLF2, MAP2K3, MAPK3, MAPKAPK2, MYDGF, NMU, NOD2, NPY, PAEP, PLA2G10, PLP1, PRKCD, S100A8, SCGB1A1, SIRT3, STAT1, STIM1, TICAM1, TIGIT, TLR4, TNFSF13B, TP63, TRAF4, TWIST1

Column: DataSheet_1.docx-5-Target
Genes (9): CCL2, CCL27, CXCL5, CXCL9, FAS, IL4, IL6, IL9, LEP
